Gene lists read by software from the paper's tables and supplementary files (Rummagene). Names were converted to human gene symbols, whatever the organism studied; row order is not kept.

Genes (313): ABCG4, ACKR3, ADAM23, ADCYAP1, ADCYAP1R1, ADGRV1, ADRA1D, ADRA2A, ADSS1, AIFM1, AKR1D1, ALDH1A2, AMIGO2, ANXA6, APOH, AQP1, ARHGAP32, ARHGDIB, ARHGEF7, ARPC5, ASIC4, ASS1, ASTN1, ATP2A3, ATP2B2, AVP, B3GNT2, B9D1, BAIAP2, BMPR2, C1QL3, CAB39, CAB39L, CABP1, CACNA1B, CACNA1E, CACNA1G, CACNA1H, CACNA2D1, CACNA2D2, CACNA2D3, CACNB2, CACNB4, CACNG3, CACNG5, CADPS, CADPS2, CALB2, CALN1, CAMK2A, CAMK2D, CAMK4, CAMKK1, CAMTA1, CBLN4, CCK, CD47, CD99L2, CDH6, CDH9, CHGB, CHRM4, CHRNA4, CHST1, CHST2, CIRBP, CLCN3, CLCN4, CLCN5, CLMN, CNTN4, CNTN5, CNTNAP2, COL4A2, COX6C, CPE, CPNE2, CREB5, CRHBP, CRHR1, CXCL14, CYP19A1, DAB1, DACH1, DAPK1, DCLK1, DCN, DDC, DHCR7, DIAPH2, DLD, DNM3, DOK5, DPP6, DRD2, DUSP16, ELAPOR2, EPB41L3, EPHA4, EPHA7, ETV1, EVC, FAM163B, FASN, FKBP15, FLRT2, FOSL2, GAB1, GAB2, GABARAPL1, GABBR2, GABRA1, GABRA2, GABRA3, GABRB2, GABRB3, GABRD, GABRE, GABRG2, GAD1, GAD2, GALNT9, GAP43, GBX2, GCSH, GDA, GLRB, GPC3, GPM6A, GRIA3, GRID1, GRIN1, GRIN2A, GRIN2B, GRIP2, GRK2, GRK3, GRM1, HPCAL1, HRH3, HS2ST1, HTR1B, HTR2A, HTR4, HTRA1, IGF1, IL1RAPL2, INSM1, KCNA1, KCNA3, KCNA4, KCNAB1, KCNAB2, KCNC1, KCNC2, KCND2, KCND3, KCNF1, KCNG1, KCNH8, KCNIP1, KCNIP2, KCNJ5, KCNJ6, KCNK12, KCNK2, KCNK5, KCNK9, KCNQ3, KCNQ5, KCNS1, KCNS2, KCNS3, KCTD12, KCTD15, KCTD16, KCTD17, KCTD20, KCTD3, KCTD5, KIAA0513, LAMTOR1, LGI1, LINGO1, LMO1, LSAMP, MAOB, MAP2K1, MAP4, MAPK11, MCU, MGAT4C, MPZL1, MT4, MYO1E, NCALD, NDRG4, NECAB2, NEFL, NEFM, NEGR1, NETO1, NEUROD6, NHERF1, NOS1, NPY1R, NR0B1, NREP, NRXN1, NT5DC1, NTS, OMG, OSBPL6, P2RY8, PAK6, PDHA1, PLD1, PLPP4, PLS3, PLXNC1, PLXND1, PPM1E, PPP1R14C, PPP4R2, PRKACB, PRKAG2, PRKAR1B, PRKCZ, PRRC2B, PTPN4, PTPRU, PTTG1, PVALB, QSOX1, RAD54L2, RCAN2, RELN, RGS12, RGS4, RHOB, RIMS3, RNF157, ROBO2, RTN4R, S100B, SATB2, SCN1A, SCN2A, SCN3A, SCN3B, SCN8A, SCUBE1, SDC1, SEC23B, SEMA3E, SEMA5A, SEMA6A, SFRP2, SH3BP5, SKA2, SLC12A5, SLC17A6, SLC18A3, SLC24A2, SLC24A5, SLC29A4, SLC35H1, SLC4A4, SLC6A17, SLC6A6, SLC6A7, SLC6A8, SLC7A2, SLC7A5, SLC8A1, SLC9A5, SLC9A6, SLC9A7, SMS, SNCA, SNCG, SORCS3, SOX6, SPTAN1, ST8SIA4, STMN1, STMN3, SV2B, SYF2, SYN2, SYNC, SYNGR3, SYNJ1, SYT4, TAC1, TANC2, TAOK1, TENM1, THRAP3, THY1, TIPE3, TMEM151B, TNFRSF1A, TPCN2, TRPM7, TXNDC9, UGT8, UNC5A, WASF1, WFS1, WWC1, ZEB2, ZNF385C
Column: 12864_2018_4578_MOESM1_ESM.xlsx-Table_S2-Unnamed_1
Caption: efforts aligned the ESTs/cDNAs and their corresponding 60-mer oligonucleotides to the zebra finch genome (taegut**1**)  Table S1. Summary of the numbers of oligos and cDNAs analyzed for each nucleus. Table S2. Summary of the subsets of differential vs. non-differential genes analyzed for each nucleus to establish the p-value cutoffs in Fig. 2. Table S3. List of genes that are differentially regulated in HVC vs. Shelf. Table S4. List of genes that are differentially regulated in RA vs. VLA. Table S5. List of genes that are differentially regulated in nXIIts vs. SSP. Table S6. List of genes that are differentially regulated in Area X vs. VSP. Table S7. Pathways significantly over-represented in HVC. Table S8. Pathways significantly over-represented in RA. Table S9. Pathways significantly over-represented in nXIIts. Table S10. Pathways significantly over-represented in Area X. Table S11. Level 5 Gene Ontology (GO) terms significantly over-represented in HVC. Table S12. Level 5 Gene Ontology (GO) terms significantly over-represented in RA. Table S13. Level 5 Gene Ontology (GO) terms significantly over-represented in nXIIts. Table S14. Level 5 Gene Ontology (GO) terms significantly over-represented in Area X. Table S15. Unique and shared markers of song system nuclei. Table S16. Summary of in situ and array data analyzed to assess gene regulation in Figs. 4-9. (XLSX 244 kb)

Genes (704): ABCA1, ABCA2, ABCA5, ABCC5, ABCG1, ACAP3, ACKR3, ACLY, ACSBG2, ACSL1, ACSL4, ADA2, ADAM23, ADAMTS6, ADAMTS8, ADCY8, ADCYAP1, ADGRA1, ADGRB3, ADGRG1, ADGRV1, ADM, ADRA1D, ADSS1, AFF3, AGPAT3, AHNAK2, AKAP12, AKR1B10, AKR1D1, ALDH1A2, ANK1, ANKFN1, ANKRD12, ANKRD33B, ANKRD44, ANO5, ANTXR2, ANXA6, APMAP, APOH, AQP1, AQP11, ARFGAP3, ARHGAP20, ARHGDIB, ARHGEF4, ARHGEF7, ARPC5, ARPP19, ARPP21, ARSG, ARVCF, ATG12, ATP2A3, ATP8A1, ATXN7L1, AUTS2, B3GAT2, B3GNT2, B4GALT5, BAIAP2, BAZ2B, BCAP29, BCL11B, BRINP3, C11orf87, C1QL3, C2CD4C, CABLES1, CABLES2, CABP1, CACNA1G, CACNA2D1, CACNG4, CADPS2, CALCR, CAMK1D, CAMK2A, CAMK2D, CAMK4, CAMKK1, CAMTA1, CAND1, CAP2, CAVIN4, CBLN2, CCDC85A, CCK, CCNK, CD47, CD59, CD99L2, CDH6, CDH8, CDK14, CDO1, CDR2L, CDS1, CELF4, CEMIP, CENPC, CFAP97, CHD5, CHGB, CHODL, CHRNA5, CHRNA7, CHST1, CHST11, CHST2, CHST7, CHTOP, CIRBP, CKAP2, CKMT1A, CLDN11, CLSTN2, CLTA, CLTCL1, CMPK1, CNIH3, CNN3, CNNM1, CNOT6, CNTN5, CNTNAP2, COL12A1, COL21A1, COL4A2, COL6A1, COPS3, CPE, CPNE2, CPNE4, CPNE8, CRACD, CREB1, CRHBP, CRISPLD1, CRYBG1, CUX2, CWC22, CXADR, CXCL12, CXCL14, CXXC4, CYGB, CYP19A1, CYP1B1, CYSTM1, DAB1, DACH1, DACH2, DACT1, DAPK1, DCHS1, DCN, DGKE, DHCR24, DHCR7, DHX35, DIAPH1, DIP2A, DLD, DLG2, DLGAP2, DLGAP4, DLK1, DLX5, DNA2, DNM1L, DNM3, DOCK4, DOK4, DPP10, DPP6, DRAXIN, DUSP16, DUSP5, EDIL3, EGR1, EHD3, ELMOD1, ENTPD3, EPB41L2, EPB41L4B, EPB41L5, EPHA4, EPHA7, EPRS1, EPS15, ERI1, EVC, EXOG, FABP5, FAM110D, FAM131B, FAM13A, FAM163B, FASN, FAT3, FAXC, FBXW7, FER, FGD3, FGD6, FGF14, FGFR1, FIP1L1, FKBP15, FNBP1, FNDC9, FOSL2, FOXP1, FRZB, FST, FSTL4, GABRB3, GABRE, GALNT16, GALNT9, GAPVD1, GAS7, GBX2, GCSH, GGT7, GIN1, GLRA2, GNB4, GNB5, GOLGB1, GOT1, GPAT3, GPC3, GPI, GPR12, GPR155, GPR27, GPR50, GPR78, GPSM2, GRAMD4, GRIA2, GRIA4, GRID1, GRIK1, GRIN2A, GRM1, GRM5, GUCY1A1, H3-3B, HCN1, HDLBP, HEATR5B, HERC4, HHATL, HLF, HMGN1, HMGN5, HMGXB4, HOPX, HPCAL1, HS2ST1, HS3ST1, HS3ST5, HSF2BP, HTATIP2, HTR1F, IFT172, IFT22, IGF1, IGF2, IL1R1, IL1RAPL2, IL4R, ILDR2, IMMT, INF2, INSM1, ITM2C, ITPKA, ITPRIPL2, JAKMIP1, JHY, JMJD4, JTB, KAT2B, KCNA1, KCNC2, KCND2, KCNF1, KCNIP1, KCNK10, KCNK2, KCNK5, KCNK9, KCNMA1, KCNQ5, KCNS1, KCNS2, KCNS3, KCTD4, KHDRBS3, KIAA0513, KIAA1549, KIF21A, KIF26B, KIF27, KLC1, KLHL13, KLHL2, KNDC1, KRAS, LARP6, LDLRAD3, LGALS1, LGI1, LGI2, LGMN, LHFPL6, LIN7A, LINGO2, LMBR1, LMO1, LMO2, LMO3, LPAR1, LPCAT2, LPIN1, LRATD1, LRCH2, LRRIQ1, LRRTM2, LSAMP, LTBP1, LTK, LUC7L3, LURAP1, LYPD1, MAML2, MAN1A1, MAOB, MAP1A, MAP2K1, MAP2K6, MAP4, MAP7, MAPDA, MAPK11, MAPRE2, MARCHF5, MARCKS, MATK, MBP, MBTD1, MCU, MED27, MEGF6, MFSD6, MGST3, MICU1, MKX, MLXIP, MMD, MMD2, MPP7, MPPED1, MRC1, MRPL28, MRPS31, MSANTD1, MSANTD3, MSANTD4, MTCL1, MTCL3, MTMR2, MTPN, MUSTN1, MYCN, MYO1B, MYO1E, MYOC, NADSYN1, NAMPT, NBL1, NCALD, NCOA7, NDRG1, NDRG4, NDST3, NDUFA9, NECAB2, NECTIN3, NEFL, NEFM, NEGR1, NELFCD, NELL1, NETO1, NEURL1, NEUROD1, NEUROD6, NEXMIF, NFAM1, NFE2L1, NFKBIZ, NISCH, NMB, NME7, NOL4, NOP58, NPAS2, NPY1R, NPY2R, NR0B1, NR3C2, NR4A3, NRP1, NRXN1, NRXN3, NSMF, NT5DC1, NTS, NTSR1, NWD2, OGDHL, OGFR, ORAI2, OXLD1, P2RY1, P2RY8, P4HA2, PAK6, PAQR9, PATJ, PCBP3, PCDH20, PCYT1A, PDE5A, PDE8B, PDGFRA, PDZRN3, PEAK1, PEX5L, PFKP, PGAP2, PGM1, PGM2L1, PHF19, PHLDB2, PIGF, PIP5K1B, PLCXD3, PLD1, PLP1, PLPP1, PLPP4, PLPPR1, PLPPR4, PLXNA4, PLXNC1, PMEPA1, PNLDC1, POMGNT2, POP1, POU3F4, PPFIBP1, PPM1E, PPP1R2, PPP2R5C, PPP3CB, PPP4R2, PRCP, PRDM11, PRDX6, PRELP, PRKACB, PRKAG2, PRKAR1B, PRKCA, PRKCD, PRKCZ, PRKRIP1, PROM1, PROX1, PRPF6, PSEN1, PTGER4, PTPA, PTPN5, PTPRD, PTPRF, PTPRN2, PTPRR, PTPRZ1, PVALB, PYGB, QSOX1, RAB11FIP3, RAB21, RAB36, RABGAP1L, RAI1, RAI14, RAP1A, RAP1GDS1, RASD2, RASGRF2, RASGRP1, RASL11B, RASL12, RCAN2, RELN, REV1, RFTN1, RFX3, RFXAP, RGS12, RGS16, RGS4, RIMS2, RIMS4, RNF152, RNF157, RNF169, RNF17, RNF182, RNPC3, RNPEPL1, ROBO2, RPL11, RPL18A, RPRML, RSPO3, RSRP1, RTN4RL1, RUNDC3B, S100B, SACS, SAMTOR, SAP30L, SCN3A, SCN3B, SCRN1, SCUBE1, SDC1, SEC14L1, SEMA3A, SEMA3E, SEMA5A, SEMA6D, SEPTIN12, SEPTIN6, SERBP1, SERTM1, SFT2D1, SGCD, SHANK2, SHC3, SHC4, SHISA9, SKIC3, SLC12A4, SLC16A6, SLC22A16, SLC22A23, SLC24A2, SLC35A1, SLC35E3, SLC35F1, SLC35H1, SLC4A3, SLC4A4, SLC7A2, SLC8A1, SLC9A7, SLCO3A1, SLIT1, SMCO4, SMOC1, SMOX, SMS, SNAP25, SNCA, SNCG, SNN, SNRK, SNX10, SOD2, SORCS3, SOX4, SOX6, SPATS2L, SPSB4, SPTAN1, SPTSSA, ST8SIA4, ST8SIA6, STAC, STARD13, STK11IP, STK39, STMN1, STMN3, STXBP5L, STXBP6, SULF1, SUPT7L, SV2B, SV2C, SYBU, SYCP1, SYF2, SYN2, SYNC, SYNJ1, SYT10, SYT4, TAC1, TAFA2, TBCC, TBR1, TCERG1L, TENM1, TENM3, TF, THBS4, THSD7A, THY1, TIAM1, TIMP3, TIPE3, TK1, TKT, TLL1, TLN2, TLNRD1, TMEFF2, TMEM100, TMEM158, TMEM164, TMEM41B, TMEM50A, TMEM74, TMTC1, TMX4, TNC, TNFRSF1A, TOB1, TOMM70, TOR1B, TOX2, TP53I11, TRABD, TRAIP, TRAPPC9, TRIB2, TRIM8, TSPAN4, TSPAN9, TTC14, TTC39A, TTC8, TTLL4, TTLL7, TUBB2A, TUBGCP5, TWSG1, UAP1L1, UBE2E1, UBE2E2, UBE2J2, UBLCP1, UCP3, UGT8, UHMK1, UNC119B, UNC5C, USO1, USP1, USP24, USP46, UTP25, UTS2B, UXS1, WASF1, WASL, WLS, WNT5A, WWC1, ZBTB44, ZDHHC22, ZDHHC6, ZEB2, ZFP91, ZMIZ1, ZNF365, ZNF384, ZNF385B, ZNF423, ZNF462, ZNF706, ZNRF2
Column: 12864_2018_4578_MOESM1_ESM.xlsx-Table_S3-Table_S3_List_of_genes_that_are_differentially_regulated_in_HVC_vs_Shelf

Genes (1748): A2M, AARS2, AASDH, ABCA1, ABCB1, ABCC5, ABCG1, ABHD12, ABL1, ABRACL, ABRAXAS2, ABTB1, ABTB2, ACBD3, ACKR3, ACMSD, ACOT8, ACOX1, ACOX2, ACOX3, ACP6, ACSF3, ACSL3, ACSL4, ACSL6, ACTA1, ACVR2A, ADA2, ADAM12, ADAM17, ADAM23, ADAMTS19, ADARB2, ADCY9, ADCYAP1, ADGRA2, ADGRB2, ADGRG1, ADGRL2, ADGRL3, ADHFE1, ADNP, ADORA1, ADPRH, ADPRM, ADRA2C, ADSS2, AFAP1L2, AGA, AGAP1, AGK, AGPAT3, AGPAT4, AGTPBP1, AIDA, AIF1L, AIFM1, AKAP12, AKAP14, ALDH3A2, ALKBH3, ALKBH8, ANGPT4, ANK1, ANKRD10, ANKRD26, ANKRD9, ANKS1B, ANKS3, ANKS6, ANO5, ANOS1, ANP32B, ANXA4, ANXA5, ANXA6, AOPEP, AP1S3, AP3S2, APCDD1L, APIP, APLP2, APOA1, APOH, APOO, APRT, AQP1, AQP11, ARC, AREL1, ARFGAP2, ARFGEF3, ARFRP1, ARG2, ARHGAP15, ARHGAP18, ARHGAP31, ARHGAP39, ARHGEF10, ARHGEF6, ARHGEF7, ARIH2, ARL8A, ARMC3, ARMC6, ARMH4, ARNT2, ARPC5, ARPP21, ASB14, ASB3, ASCC2, ASCL3, ASPA, ASPNAT, ASS1, ASXL3, ATF6, ATG12, ATG16L1, ATG2B, ATOSB, ATP2B4, ATP5MC2, ATRN, ATXN1, ATXN10, ATXN7, AZI2, B3GALT2, B3GAT1, B4GALNT4, B4GALT1, B4GALT3, B4GALT4, BAALC, BACH2, BAG2, BAIAP2, BARD1, BBLN, BBS2, BCAR1, BCAR3, BCAS1, BCHE, BCL11A, BCL9, BEND5, BEND7, BHLHE22, BHLHE40, BHLHE41, BICRAL, BLOC1S4, BLTP2, BPHL, BRINP2, BSN, BTBD10, BTBD6, C11orf24, C11orf58, C11orf96, C12orf75, C17orf75, C1QL3, C1QTNF4, C1orf50, C22orf23, C2CD4C, C3orf70, C7orf25, C8orf48, CA13, CA8, CA9, CABP1, CACNA1D, CACNA1H, CACNA1I, CACNB2, CACNG2, CACNG3, CACNG5, CADM1, CAMK4, CAMKK2, CANT1, CANX, CAPN7, CARF, CARHSP1, CARNMT1, CARTPT, CAVIN4, CBARP, CBFA2T2, CBLL1, CBLN1, CBR4, CC2D1B, CC2D2A, CCDC137, CCDC167, CCDC51, CCDC77, CCDC80, CCN4, CCNB2, CCNO, CCNYL1, CCSAP, CCSER2, CD151, CD24, CD38, CD47, CDA, CDADC1, CDAN1, CDC20, CDC25A, CDC37L1, CDC42BPA, CDC42SE1, CDH11, CDH13, CDH5, CDH7, CDH8, CDIN1, CDK17, CDK19, CDK2AP1, CDK5R2, CDKL5, CDKN2C, CDO1, CDV3, CEBPD, CECR2, CELF6, CENPM, CEP19, CEP44, CEP78, CFAP43, CFAP69, CFAP90, CFAP97, CGN, CGNL1, CH25H, CHAC1, CHCHD10, CHD1L, CHD4, CHD5, CHGA, CHKA, CHL1, CHLSN, CHM, CHODL, CHP1, CHRM5, CHSY3, CIRSR, CITED4, CLIC4, CLMN, CLN8, CLSTN3, CLUH, CLVS1, CLVS2, CLYBL, CMC4, CMTR1, CNEP1R1, CNNM1, CNOT1, CNOT6, CNOT8, CNP, CNPPD1, CNTN3, CNTN4, CNTN5, CNTNAP2, CNTNAP4, CNTNAP5, COA3, COBL, COG2, COG4, COG7, COL25A1, COL6A1, COL7A1, COLEC11, COPS8, COQ3, COQ4, COQ7, CORO2A, COX15, COX18, COX19, COX20, COX7A2L, CPM, CPN1, CPNE2, CPNE4, CPNE8, CPT1A, CRACD, CRCP, CREM, CRH, CRHR2, CSK, CSMD2, CSNK1G2, CSPG5, CTCF, CTHRC1, CTNNBL1, CTSD, CTSL, CTSO, CTSV, CTTN, CTTNBP2, CUX1, CWC22, CXADR, CXXC4, CXXC5, CYGB, CYP1B1, CYS1, CYTH1, D2HGDH, DAB1, DACT1, DAP, DAP3, DBR1, DBX2, DCBLD1, DCBLD2, DCDC2, DCN, DCTD, DDX18, DDX19B, DDX31, DDX46, DDX51, DEGS1, DENND3, DENND4A, DENND4C, DEPP1, DEPTOR, DGKD, DGKH, DGKK, DGKZ, DHRS12, DHRS7, DHRSX, DHX37, DHX57, DICER1, DIDO1, DIP2C, DIRAS2, DIRAS3, DISC1, DKK3, DLGAP2, DLK1, DLX2, DLX5, DMAP1, DMBX1, DMXL1, DMXL2, DNAAF10, DNAH12, DNAJC24, DNAJC25, DOC2B, DOCK10, DOCK4, DOK4, DOK6, DOLPP1, DOP1A, DPF3, DPH7, DPP10, DPP4, DPY19L1, DPYD, DPYSL3, DRD2, DRD5, DUSP15, DUSP19, DYDC1, DYNC1H1, EAPP, EBF3, EBNA1BP2, EDARADD, EEPD1, EFCAB7, EGFLAM, EGR1, EGR2, EHD4, EHHADH, EIF2B1, EIF4B, EIF4G1, EIF4H, ELAPOR2, ELFN1, ELN, ELOA, ELOVL2, ELOVL5, ELP2, EMC2, ENDOD1, ENHO, ENTPD5, ENTPD7, EPB41, EPC1, EPHA4, EPHA5, EPHA6, EPHB3, EPS15, EPSTI1, ERC1, ERC2, ERCC6, ERH, ESRRG, ETAA1, ETFA, EXD2, EXD3, EXOC1, EXOC2, FAAH, FABP3, FABP5, FAM120B, FAM124A, FAM133B, FAM135B, FAM13C, FAM163B, FAM167A, FAM171B, FAM174A, FAM20B, FAM43B, FAM53A, FANCL, FAR2, FARP1, FASTKD2, FAT1, FAT3, FBLIM1, FBLN2, FBRSL1, FBXL2, FBXO2, FBXO3, FBXO4, FBXO42, FBXO48, FCHSD1, FEM1A, FEM1B, FERMT2, FERRY3, FGD5, FGF13, FGF8, FGF9, FGFR1, FGFR2, FHDC1, FHIT, FHOD3, FIGN, FIP1L1, FITM2, FJX1, FKBP5, FKBP8, FLI1, FLT1, FLT4, FLVCR1, FMNL2, FN3K, FNBP1, FNDC1, FNDC3B, FNDC5, FNDC9, FOLH1, FOS, FOXG1, FOXJ1, FOXN3, FOXO3, FOXRED1, FPGS, FRA10AC1, FRMPD4, FRYL, FRZB, FST, FSTL1, FSTL4, FUCA2, FUT8, FXYD2, FXYD6, FZD1, FZD7, FZR1, G2E3, GAA, GABPA, GABRB3, GABRD, GABRE, GABRG3, GAD1, GAD2, GADD45A, GADD45G, GALE, GALM, GALNT14, GALNT17, GALNT3, GALNTL6, GAP43, GART, GCHFR, GCLC, GCLM, GCNA, GDAP2, GDF3, GDPD5, GEMIN5, GEMIN8, GFRA1, GGA1, GGH, GGT1, GGT5, GINS3, GIT1, GJA1, GJB1, GJB7, GJD3, GK5, GLG1, GLRA3, GLT1D1, GLYCTK, GMCL1, GMEB2, GMNN, GMPS, GNAQ, GNB1L, GNPTAB, GOLGA3, GPAM, GPAT3, GPAT4, GPATCH1, GPBP1L1, GPC4, GPD1, GPM6A, GPNMB, GPR107, GPR158, GPR180, GPR37L1, GPR63, GPR75, GPR83, GPR85, GPRIN1, GRAMD2B, GRB10, GRIA1, GRID2, GRIK1, GRIK2, GRIK3, GRIN2A, GRIN3A, GRIP2, GRM2, GRM4, GRM5, GRTP1, GSN, GSTA2, GSTA3, GSTO1, GSTZ1, GTF2A2, GTF2H2, GTF2H3, GTSF1, H2AX, H2BC21, HAUS8, HCFC2, HDAC2, HDHD5, HEATR1, HECW1, HEPH, HERC1, HEXD, HEY1, HEYL, HHAT, HHATL, HHIP, HIVEP3, HMBS, HMG20B, HMGB2, HMGXB4, HMOX1, HMOX2, HNRNPLL, HOMER2, HPCA, HPCAL4, HPS5, HS3ST5, HSD17B7, HSFY2, HSP90B1, HSPA12A, HSPB8, HSPBAP1, HTR1B, HTR2C, HTR7, HYI, ICOSLG, IDH1, IDNK, IER3IP1, IER5, IFFO2, IFNGR1, IFT25, IFT46, IFT54, IGF2, IGFBP5, IGFBP7, IGSF1, IGSF9B, IKZF5, IL17D, IL17RA, IL1B, IL1RAP, IL1RAPL2, IL6ST, IMMP2L, IMPACT, INF2, ING1, INHBB, INPP5B, INPP5D, INPP5F, INSM1, INSYN2A, INTS2, INTS6L, IPMK, IPO8, IQCK, IRX1, IST1, ITFG2, ITGA1, ITGA4, ITGA9, ITPK1, ITSN1, JAGN1, JAKMIP1, JAM2, JCAD, JMY, JPT2, KANK3, KATNBL1, KAZALD1, KBTBD11, KCNA2, KCNA3, KCNAB2, KCNC1, KCNC2, KCND2, KCND3, KCNG1, KCNIP1, KCNIP2, KCNJ2, KCNJ4, KCNJ8, KCNK10, KCNK12, KCNK15, KCNK2, KCNK9, KCNMB2, KCNQ2, KCNQ3, KCNQ5, KCNS1, KCNS2, KCNT1, KCNT2, KCTD15, KCTD3, KCTD9, KDM1A, KDM8, KIAA0040, KIAA0232, KIAA0408, KIAA0586, KIAA0930, KIAA1328, KIF26B, KIF27, KIF4A, KITLG, KLF12, KLF6, KLF8, KLHDC8B, KLHL12, KLHL13, KLHL14, KLHL18, KLHL20, KLHL24, KLHL27, KMT2C, KNDC1, KREMEN1, KSR1, KYAT1, L3MBTL3, LAMC1, LAMP1, LAMP2, LAMTOR2, LANCL3, LARGE1, LARP4, LCMT2, LDAH, LDLRAD3, LEF1, LFNG, LGALS1, LGALS8, LGR5, LHFPL2, LHFPL3, LHFPL4, LHX9, LIMCH1, LIMK2, LLGL2, LLPH, LMAN1, LMO3, LMO7, LMTK2, LNX2, LPAR1, LPIN2, LPL, LRATD1, LRBA, LRP1B, LRP4, LRRC1, LRRC10B, LRRC32, LRRC3B, LRRC7, LRRC75A, LRRC75B, LRRC8D, LRRN1, LRRN2, LRRTM1, LRRTM2, LRRTM4, LSM14A, LSM14B, LTK, LTN1, LUZP1, LZTR1, MAB21L1, MAD2L1BP, MAEA, MAGI2, MAGT1, MALSU1, MAML2, MAN1A1, MAN1B1, MAOA, MAP1A, MAP3K4, MAP3K9, MAP4, MAP7, MAP7D3, MAPK11, MAPK8, MAPRE1, MAPT, MARCHF2, MARCHF8, MARCKS, MARVELD3, MAST2, MATK, MATN3, MBD4, MBOAT1, MBP, MCAM, MCAT, MCF2, MCM10, MCM2, MCM3, MCM4, MCMBP, MCRIP2, MDH1B, MDM2, MEAF6, MED13, MED24, MEF2C, MEGF11, MESD, METTL16, MEX3A, MFAP3L, MFGE8, MFSD11, MFSD12, MGAT4C, MGAT5B, MGP, MICAL3, MICU3, MID1, MIER1, MIF4GD, MINDY2, MIOS, MISP, MITF, MKI67, MKNK2, MKRN2, MLH1, MLLT3, MLXIP, MMGT1, MND1, MNS1, MOB2, MOB3A, MOB3B, MOK, MON1A, MORC2, MORN4, MOSPD2, MPG, MPHOSPH9, MPP7, MPPE1, MPRIP, MPV17L, MPZL1, MPZL3, MRM2, MRM3, MRPL19, MRPL38, MRPL46, MRPL50, MRPL53, MRRF, MRS2, MS4A15, MSANTD1, MSH4, MSI1, MSRB3, MTA1, MTCL1, MTCL2, MTCL3, MTF1, MTHFD1, MTIF2, MTM1, MTPAP, MTPN, MTRES1, MTUS1, MUC2, MUSTN1, MUTYH, MVD, MXRA5, MXRA7, MYL10, MYO10, MYO1B, MYO5B, MYT1, NAA30, NACC2, NAT10, NCAPD2, NCF4, NCKAP5, NCLN, NCS1, NDFIP2, NDP, NDUFA8, NEBL, NECTIN3, NEDD1, NEGR1, NELFB, NELL1, NEUROD6, NFIC, NFKBIE, NGEF, NHS, NIFK, NIM1K, NIN, NIP7, NIPSNAP2, NIPSNAP3A, NKAIN2, NKAP, NKAPD1, NKD1, NKX2-1, NKX6-2, NMB, NME7, NMRK2, NMUR2, NOC2L, NOD1, NOG, NOL10, NOL11, NOL4, NOL7, NOTCH1, NOTCH2, NPL, NPR2, NPRL2, NPW, NPY1R, NPY2R, NR0B1, NR2C1, NR3C2, NR4A3, NREP, NRIP3, NRN1, NRP2, NRXN3, NSD1, NSD2, NSMCE1, NSMF, NSUN2, NT5C1B, NT5DC3, NTM, NTRK2, NUBP1, NUP107, NUP160, NXPH1, OAF, OASL, OGDHL, OIP5, OPRL1, OPRM1, ORC5, OSBPL10, OTX2, OXSR1, P2RX4, P3H4, PABIR1, PACSIN1, PAFAH1B2, PAIP2, PALLD, PALM2AKAP2, PAM, PANX2, PAQR8, PAQR9, PARD3, PARL, PARM1, PARP11, PARP16, PARP8, PARVB, PAXIP1, PBX1, PBX3, PCDH1, PCDH10, PCDH17, PCNX2, PCSK1, PCYOX1L, PCYT1A, PDCD5, PDCD7, PDE12, PDE2A, PDE3A, PDE5A, PDE7B, PDE8B, PDGFA, PDGFB, PDGFC, PDIA4, PDIA5, PDLIM7, PEAK1, PECAM1, PECR, PEMT, PEX1, PEX11A, PEX13, PEX14, PEX5L, PFKP, PGAM5, PGM2L1, PHC3, PHF13, PHF21A, PHF24, PHYH, PHYHIPL, PIBF1, PICK1, PIEZO2, PIGA, PIGG, PIGO, PIGP, PIK3R4, PINK1, PIP5K1B, PISD, PITPNM1, PKDCC, PKIA, PKIB, PKIG, PKM, PKP2, PLA2G6, PLAAT1, PLCB1, PLCB4, PLCE1, PLCL2, PLEKHA1, PLEKHA5, PLEKHA8, PLEKHF2, PLEKHG1, PLEKHG4, PLEKHO2, PLOD2, PLP1, PLPBP, PLPP1, PLPP4, PLS3, PLXDC2, PLXNA1, PLXNB2, PLXNC1, PM20D1, PMCH, PMEPA1, PMP22, PMPCA, PMPCB, PMS1, PMS2, PNPLA1, PNPLA3, PNRC2, POC5, PODN, PODXL, POLG, POLR1A, POLR3H, POM121, PON2, POU2F1, POU3F4, POU4F3, PPFIA2, PPFIA4, PPHLN1, PPM1B, PPP1R14C, PPP1R3C, PPP2R2A, PPP2R3B, PPP2R5A, PPP2R5E, PPP4R1, PPRC1, PRDM10, PRDM15, PREP, PRKAA2, PRKAR1B, PRKCA, PRKCE, PRKRIP1, PRLHR, PRMT8, PRP4K, PRPF40A, PRPS1, PRPSAP1, PRR14L, PRRC2C, PRRG3, PRTFDC1, PSD, PSMC3IP, PSMD4, PSME3, PTBP3, PTCHD4, PTGFRN, PTGR1, PTGS1, PTP4A3, PTPMT1, PTPN5, PTPRD, PTPRG, PTPRK, PTPRN2, PTRH2, PUF60, PVALB, PWWP2A, PXDC1, PYGB, QPCT, QSOX1, QSOX2, QTRT2, R3HCC1L, R3HDM1, R3HDM4, RAB10, RAB11FIP2, RAB11FIP4, RAB22A, RAB26, RAB28, RAB33B, RAB39A, RAB43, RAB8A, RAB8B, RABEPK, RABGEF1, RABGGTB, RAD23B, RAD50, RAD54L2, RALGDS, RALYL, RANBP3, RARG, RARRES1, RARS1, RASGRF1, RASGRP1, RASSF8, RBBP5, RBFOX1, RBFOX2, RBL2, RBM38, RBM6, RBMS3, RCAN1, RCBTB1, RCHY1, RCOR1, RDH14, RDX, RECK, RECQL, REEP2, REEP3, RELCH, RELN, RET, RETREG1, RFC1, RFC2, RFTN1, RFXANK, RGN, RGS16, RGS20, RGS6, RHOB, RHOJ, RHOT1, RIC3, RILPL1, RIMKLB, RIMOC1, RIPK2, RITA1, RMC1, RMND5A, RNASEH2B, RNASET2, RND2, RNF126, RNF130, RNF149, RNF151, RNF157, RNF169, RNF24, RNF34, RNF4, RNF8, RPA3, RPAIN, RPH3A, RPL18, RPP25, RPP40, RPRD1A, RPRML, RPS11, RPS27L, RPS6KA1, RPS6KA2, RPUSD3, RRAGA, RRP7A, RRP8, RSBN1, RSPH1, RSPH3, RSPO2, RSPO3, RTCA, RTCB, RTKN2, RTN4R, RUFY1, RUNX1, RWDD4, RXRA, RYR2, SAFB, SAFB2, SAG, SAMD10, SAMD11, SAMD8, SATB2, SAXO2, SAXO6, SBSPON, SCAI, SCAMP4, SCARB1, SCG2, SCN2A, SCN3B, SCN4B, SCO1, SCPEP1, SCRG1, SDC1, SDC2, SDF2, SDHA, SDHAF4, SDK1, SDK2, SEC11A, SEC24C, SEC61B, SEMA3D, SEMA4A, SEMA4D, SEMA6D, SEPTIN11, SEPTIN6, SEPTIN8, SERPINH1, SERTM1, SETD7, SETD9, SEZ6L, SGCG, SGCZ, SGSM3, SH3D19, SHANK2, SHC3, SHISA5, SHISA9, SHISAL1, SHLD2, SHPRH, SHROOM2, SHROOM4, SIDT1, SIK1, SIL1, SIN3A, SIRAL2, SIRPA, SIRT1, SIX3, SKA2, SLC12A4, SLC12A5, SLC15A2, SLC16A1, SLC16A14, SLC16A6, SLC18A2, SLC1A2, SLC22A16, SLC22A7, SLC24A4, SLC25A1, SLC25A10, SLC25A15, SLC25A22, SLC25A24, SLC25A28, SLC25A29, SLC29A4, SLC2A12, SLC2A13, SLC35A4, SLC35D1, SLC35E3, SLC35F1, SLC35G2, SLC38A12, SLC38A7, SLC39A12, SLC44A1, SLC44A5, SLC48A1, SLC49A4, SLC4A11, SLC4A8, SLC6A11, SLC6A17, SLC8A1, SLC8A3, SLCO1A2, SLCO4A1, SLCO5A1, SLF1, SLIRP, SLIT1, SLMAP, SMAD1, SMAD7, SMARCA2, SMARCB1, SMC2, SMCO4, SMG6, SMIM18, SMIM7, SMPDL3A, SMURF1, SNAP29, SNCA, SNED1, SNIP1, SNN, SNRNP48, SNX14, SNX5, SNX6, SOCS4, SORCS1, SORCS2, SORCS3, SORL1, SOX11, SOX14, SOX30, SOX6, SP5, SPAST, SPATA20, SPECC1, SPEG, SPHKAP, SPINK5, SPIRE1, SPON2, SPPL2B, SPRING1, SPTLC2, SRBD1, SRGAP1, SRSF11, SRSF7, SSBP2, ST14, ST3GAL5, ST6GAL1, STARD9, STC1, STK17A, STK32B, STK39, STMN1, STUM, STX17, STX7, STXBP3, STYK1, SUGCT, SUGP2, SUMF1, SUMF2, SURF4, SUSD6, SV2C, SVIL, SYAP1, SYNGR2, SYNGR3, SYNPR, SYT12, SYT13, SYT14, SYT16, SYT17, SYT2, SYT7, SYT9, SZRD1, TAF1A, TAF4, TAFA2, TAFA5, TAGLN3, TASP1, TAX1BP1, TBC1D14, TBC1D16, TBC1D19, TBL1X, TBR1, TCEA1, TCHP, TCTN3, TDRD1, TECPR2, TENM3, TF, TFDP2, TFRC, THG1L, THOC1, THUMPD2, TIMP3, TIPE3, TLCD1, TLCD4, TLE1, TLN2, TM6SF1, TMBIM4, TMCC1, TMEFF1, TMEFF2, TMEM117, TMEM128, TMEM132A, TMEM132C, TMEM141, TMEM150C, TMEM151A, TMEM151B, TMEM158, TMEM163, TMEM170B, TMEM186, TMEM200C, TMEM201, TMEM229B, TMEM231, TMEM234, TMEM255A, TMEM258, TMEM260, TMEM267, TMEM38B, TMEM47, TMEM59L, TMEM68, TMEM69, TMEM86A, TMEM87A, TMEM8B, TMEM97, TMPRSS9, TMT1A, TMTC4, TNFAIP1, TNFRSF1A, TNRC18, TOP1, TP53I11, TPBG, TPBGL, TPD52, TPPP, TPRA1, TRAF5, TRARG1, TRIB1, TRIM25, TRIM33, TRIM37, TRIM39, TRIM69, TRMT10B, TRMT13, TRPC3, TRPM7, TRPV1, TRRAP, TSC2, TSPAN14, TSPAN2, TSR1, TTC9, TTC9B, TTI2, TTLL10, TUBB2A, TUBGCP4, TUT4, TVP23A, TXNDC12, TXNRD1, TXNRD2, TYR, TYW3, U2SURP, UAP1L1, UBA6, UBALD1, UBAP1L, UBE2G2, UBE2J1, UBE3B, UBFD1, UBOX5, UBR1, UBTD2, UBXN7, UCHL1, UCHL3, UFL1, UGT8, ULK3, UNC5A, UNC5B, UNC5D, UNG, UPF2, UROD, USP14, USP15, USP16, USP7, UTP25, UTRN, UVRAG, UVSSA, VAMP1, VAMP2, VANGL2, VASH2, VAV2, VIM, VIP, VPS51, VSTM2A, VWA1, VWDE, WASL, WDFY1, WDR43, WIPI2, WNT7B, WRN, WWC3, WWP2, XKR6, XKR7, XPO4, XRCC6, YAE1, YARS1, YBX3, YDJC, YIPF4, YKT6, YPEL1, YWHAH, ZAR1L, ZBTB16, ZBTB18, ZBTB20, ZBTB25, ZBTB26, ZBTB37, ZBTB48, ZC2HC1A, ZC3H11A, ZC3H12A, ZC3H13, ZDHHC22, ZEB2, ZFAND1, ZFP36L1, ZFP36L2, ZFPM2, ZFYVE9, ZHX1, ZIC1, ZIC2, ZMAT3, ZMYM3, ZMYND11, ZNF277, ZNF341, ZNF366, ZNF451, ZNF512B, ZNF513, ZNF593, ZNF710, ZNRF1, ZNRF3, ZRANB3, ZXDC
Column: 12864_2018_4578_MOESM1_ESM.xlsx-Table_S4-Table_S4_List_of_genes_that_are_differentially_regulated_in_RA_vs_VLA

Paper: PMC5883274 (part 1 of 3)
